Paper: PMC5600325
Gene lists read by software from the paper's tables and supplementary files (Rummagene). Names were converted to human gene symbols, whatever the organism studied; row order is not kept.

Column: 41556_2017_BFncb3580_MOESM6_ESM.xlsx-selected_gene_list_auto_analys-Supplementary_Table_4_Top_100_differentially_expressed_genes_in_Group_I-V_cells
Caption: Supplementary Table 4Supplementary Information (XLSX 34 kb)
Genes (98): ABCA3, ACAT2, ADM, AGR3, ALOX15B, ALPL, ANXA2, ASAH1, AXL, AZGP1, B4GALT1, C16orf89, C4BPA, CD74, CDKN1A, CLDN18, CLU, CPM, CTSH, CXCL1, CXCL6, CYP2B6, CYP51A1, DDX3Y, DDX5, DST, EGR1, EZR, FDFT1, FHL2, FOLR1, FOS, FOSB, FTL, GADD45B, GCLC, GJB3, GPRC5A, HES1, HLA-DPA1, HLA-DPB1, HLA-DRA, HLA-DRB1, HNRNPH1, HOPX, HSPA1A, ID2, IER2, IGFBP3, IGFBP7, JUN, JUND, KRT15, KRT17, KRT5, KRT6A, LAMP3, LRRK2, MARCKS, MCL1, MGST1, MSMO1, MUC1, NAPSA, NPC2, NR4A1, PEBP4, PGC, PIGR, PLAU, POLG2, PPP1R10, RHOB, RNASE1, RPS4Y1, S100A2, SAA1, SCD, SCGB3A2, SDC4, SDR16C5, SELENBP1, SERPINA1, SFPQ, SFTA2, SFTPA1, SFTPA2, SFTPB, SFTPC, SFTPD, SLC34A2, SLC39A8, SOX4, TMEM97, TRA2A, WSB1, ZFAND5, ZNF385B

Column: 41556_2017_BFncb3580_MOESM9_ESM.xls-Sheet0-Supplementary_Table_7_Top_upstream_regulators_of_the_102_common_genes_from_IPA_analysis
Caption: Supplementary Table 7Supplementary Information (XLS 100 kb)
Genes (366): ABCB4, ABI1, ABI2, ACE, ACIN1, ACKR1, ACP1, ACSL5, ADAM9, ADAMTS12, ADAMTS7, AGT, AKT2, ALDH1A2, ALKBH5, ALOX15B, AMELX, ANXA5, APOE, APP, AQP11, AR, ARNT2, ARTN, ASXL1, B3GNT2, BCAS2, BCKDHA, BCL2, BMPR1A, BPIFA1, BRAF, BRCA1, BRD2, C5, CAMK2G, CAT, CCDC22, CCHCR1, CCL2, CCL7, CCND1, CD40LG, CD44, CD82, CDCA4, CDH1, CDK5, CDK5R1, CDKN1A, CDX1, CDX2, CEBPA, CEBPB, CEBPD, CEBPE, CELF1, CHTOP, CHUK, CLDN7, CLK1, CLK4, CLTC, CNR1, COL4A3, CSF2, CSF3, CSF3R, CXCR4, DAB2IP, DDT, DDX17, DEK, DGKE, DIABLO, DUSP1, DYRK1B, DYSF, E2F1, E2F4, EGF, EGFR, EGR1, EGR3, EHF, EIF4G2, EPAS1, ERBB2, ESR1, ESR2, ETHE1, ETS1, ETV4, EYA1, EZH2, F2, F2RL1, F3, F7, FANCC, FAS, FEZF1, FGF10, FGF18, FGF2, FGF3, FLI1, FN1, FOLR1, FOS, FOSL2, FOXA1, FOXA2, FOXH1, FOXO3, FOXP2, FOXP4, FZD5, GATA4, GATA6, GKN1, GLI1, GMNN, GNA15, GPR39, H3C14, HABP2, HAS2, HDAC1, HDAC2, HDAC3, HEPH, HGF, HIC1, HIF1A, HNF1B, HNF4A, HNF4G, HOXA10, HOXA13, HOXA2, HOXD4, HPSE, HTT, IAPP, IER3, IFNA2, IFNAR1, IFNAR2, IFNB1, IFNG, IGF1, IGF1R, IGFBP4, IKBKB, IKBKG, IL10, IL17A, IL1A, IL1B, IL1RN, IL2, IL27, IL6, IRF3, IRF4, IRF5, JUN, JUNB, JUND, KDM5B, KDR, KLF2, KLF4, KLF6, KLKB1, KRAS, KRT14, LBX1, LIMS1, LIPE, LRP8, LTBP4, LY6E, LY86, MAD2L1, MAP2K1, MAP2K7, MAP3K1, MAP3K7, MAP3K8, MAP4K1, MAPK1, MAPK9, MDC1, MED17, MIA, MLH1, MOGAT1, MS4A1, MTA1, MTPN, MYBL2, MYC, MYD88, MZF1, NAA30, NBN, NCKAP1, NCOR1, NCOR2, NEUROG1, NFKBIA, NKX2-1, NKX3-2, NMNAT1, NOC2L, NOP58, NOS2, NOTCH1, NR1I3, NR2C1, NR2F1, NR2F2, NR3C1, OGA, OSM, P2RY4, PARP14, PAX1, PAX3, PAX9, PBK, PBRM1, PDE4D, PFKP, PGR, PHC1, PHF8, PLAA, POR, POU5F1, PPM1D, PPP1CA, PPRC1, PRAME, PRKACB, PRKD2, PRL, PROP1, PRRX1, PSAP, PSMD4, PTGER2, PTGER4, PTK2, PTPN11, PUS1, RAB23, RABL6, RACGAP1, RAF1, RARA, RASSF1, RBM5, RBP1, RBP4, RBPJ, RELA, REV1, RGS2, RHOA, RHOJ, RLN2, RNF8, RTKN, RXRA, S100A8, S100A9, S1PR2, SDC4, SERPINB2, SERPINC1, SHH, SIM1, SLC13A1, SLC25A4, SLCO1C1, SMAD2, SMAD3, SMAD4, SMAD7, SMARCA2, SMARCA4, SMO, SNAI1, SNAI2, SOD1, SOX1, SOX2, SOX3, SOX4, SOX9, SP1, SPARC, SPDEF, SPP1, SRF, SRY, STAT1, STAT3, STC1, STK11, SUZ12, SYVN1, TAB1, TAS1R2, TBL1X, TBL1XR1, TFCP2L1, TFPI, TFRC, TGFA, TGFB1, TGFB2, TGFBR2, THBS1, THY1, TIAM1, TLR3, TNF, TNFRSF10A, TNFSF10, TOB1, TOP1, TP53, TP63, TP73, TRADD, TRAF2, TRIM16, TRIM29, TRIM54, TTN, TWIST1, UBA1, UBE2K, UBP1, UBR5, UPF2, USP19, VCAN, VDR, VHL, VIM, WNT3A, YAP1, YARS1, YBX1, ZBED6, ZBTB16, ZEB2, ZFP36, ZNF423, ZNF536, ZNF652

Column: 41556_2017_BFncb3580_MOESM8_ESM.xlsx-Sheet1-Supplementary_Table_6_Upregulated_and_downregulated_genes_shared_by_activated_LNEPs_and_Group_IV_hypoxic_AEC2s
Caption: Supplementary Table 6Supplementary Information (XLSX 54 kb)
Genes (124): ABCA3, ACAT2, ALDH1A1, ALDH3A1, ANXA8, AXL, BACE2, BAZ1A, BIRC3, BMPR1B, BPIFB1, C1QTNF3, CAT, CCDC15, CCDC34, CD14, CD36, CEP135, CLDN4, CLU, CP, CRIM1, DDR1, DPP4, DSP, DST, EFHC2, EHMT2, EPHA2, F3, FADS1, FDPS, FHL2, FRMD8, FXYD3, GBP2, GMNN, GPAM, GRHL1, HMGCS1, HYLS1, IKZF2, INPP5D, IQGAP3, ITGB8, JPT1, KBTBD2, KRT15, KRT17, KRT5, LAMP3, LMO7, LPL, LRIG3, LRRIQ1, LRRK2, LTF, MCAM, MCCC1, MDK, MFSD2A, MIS18BP1, MUC4, NAA16, NAPSA, NET1, NUSAP1, ODF2L, PALLD, PFKFB2, PGC, PIBF1, PLAT, PLPP2, PMAIP1, PRPSAP1, PTPN14, PXDN, RAB11FIP1, RAD51B, RARB, RND3, RNF24, S100A2, SCGB1A1, SCGB3A1, SCGB3A2, SERINC5, SFTPA1, SFTPC, SIX1, SLC19A2, SLC25A24, SLC25A37, SLC39A8, SLC4A4, SLC50A1, SLCO4C1, SOX9, SUCLG2, TFAP2C, TGFB2, TIAM1, TIMP1, TLE3, TMEM176B, TMEM243, TMEM97, TMPRSS13, TMTC3, TNFAIP2, TPX2, TRIM32, TSPAN1, TSPAN6, TUBD1, UBD, UBE2L6, UMPS, USP2, USP24, VAV3, WASF1, ZFP36L1

Column: 41556_2017_BFncb3580_MOESM7_ESM.xlsx-Sheet1-Supplementary_Table_5_Expression_of_top_differentially_expressed_genes_and_motility_genes_in_Group_I_III_IV_and_V_cells
Caption: Supplementary Table 5Supplementary Information (XLSX 54 kb)
Genes (38): ABCA3, APOD, BACE2, BMPR1B, CCDC69, CD36, CHI3L2, CHID1, CPB2, CSF3R, DDX3Y, DHCR7, DSP, FGG, GPAM, HHIP, ITGB8, JUP, LPL, MDK, MMP7, ORM1, PHGDH, PIGC, PIP5K1B, PLAU, PMP22, PRKCQ, RPS4Y1, S100A2, SCGB3A2, SIX1, SLC46A2, TFAP2A, TMEM45A, TREM1, TRIM29, TSPAN8

Column: 41556_2017_BFncb3580_MOESM3_ESM.xlsx-selected_gene_list_auto_analys-Supplementary_Table_1_Top_100_differentially_expressed_genes_between_normal_and_diseased_human_AEC2s_HTII-280pos
Caption: Supplementary Table 1Supplementary Information (XLSX 71 kb)
Genes (94): ABHD5, ACAT2, ALOX15B, ANXA2, AZGP1, B4GALT1, C16orf89, C4BPA, CD74, CD83, CDKN1A, CLU, CPB2, CRIP1, CRIP2, CRYM, CTSE, CYP2B6, DDR1, DDX3Y, DSP, DUOX1, EBP, EGR1, EIF1AY, EIF4A3, EIF4EBP1, ELF3, ETS2, FDPS, FHL2, FOLR1, FOSB, FXYD3, GADD45B, GPRC5A, GSTT1, H2BC12, HES1, HLA-DQA1, HMGCS1, HNRNPH1, ID2, IER2, IER3, IL1R1, JMJD1C, JUND, KLF4, LPL, MDM2, MIDN, MMP7, MSMO1, MYADM, NR4A1, NUPR1, NXF1, PCF11, PDGFA, PEBP4, PGC, PLK2, POLG2, PPP1R10, RND3, RPL13A, RPS2, RPS26, RPS4Y1, RSRP1, SCD, SCGB3A1, SCGB3A2, SDC1, SDR16C5, SERPINF1, SFPQ, SIX1, SLC20A1, SNAI1, SOX4, SRSF7, SYNE2, TACC2, TACSTD2, THBS1, TIMP1, TMEM97, TPM4, TRA2A, TSPAN8, WIF1, ZNF385B
